Paper: PMC8281685
Gene lists read by software from the paper's tables and supplementary files (Rummagene). Names were converted to human gene symbols, whatever the organism studied; row order is not kept.

Column: 12885_2021_Article_8486.nxml--Gena_pair_1
Caption: coefficients of the selected IRGPs obtained from LASSO Cox regression (the optimal λ was 0.0**3**)  Information on the 30 selected IRGPsPLA2G2ASEMA5ACXCL13FAM3BPTNMMP9DESIL18C5AR1DEFB1CCL11GREM1TNFSF13BDKK1CD14GZMBIL10RAVIPR1
Genes (20): CXCL13, CXCL6, PTX3, C5AR1, IL33, CXCL9, DUOX2, DKK1, GREM1, CXCL11, FCER1G, ISG20, PLA2G2A, IL18, ERAP2, CSF2RB, MMP9, CXCL12, DEFB1, SEMA6A

Column: 12885_2021_Article_8486.nxml--Gene_pair_2
Genes (18): IL18, MMP9, PTN, FAM3B, C5AR1, DEFB1, PLA2G2A, SEMA5A, DKK1, CD14, TNFSF13B, CCL11, DES, GREM1, VIPR1, IL10RA, GZMB, CXCL13
